Paper: PMC11035138 (part 2 of 2)
Source: Rummagene, which extracts columns of genes from supplementary tables. Genes are given as human symbols even where the study used another organism, and not in the table's order.

Column: 13058_2024_1826_MOESM3_ESM.xlsx-clust3avs3c-Supplementary_Table_2D_Differential_expression_analysis_of_Hierarchical_Cluster_3a_vs_Cluster_3c
Genes (72): ABCC2, ADAMTS16, ALOX15B, ANK1, APOD, ASPN, ATP6V1B1, ATP8A2, B3GALT5, B3GNT3, BCHE, C2CD4B, C6orf141, CEL, CHAD, CILP, CLDN8, CMKLR2, COL10A1, COL11A1, CXCL17, CYP4Z1, EDIL3, ENPP3, EPHA3, FAM178B, FCRLB, FUT3, GLYATL2, GP2, GPX2, GSDMC, KLHDC7B, KLK4, KYNU, LAMC3, LCN2, LRP4, LRRC15, MAOB, MUCL1, MYEOV, NAT1, NAV3, NCCRP1, NRG2, OSGIN1, PCSK1N, PDZK1IP1, PPP1R14C, PSAT1, RAPGEFL1, RGS9, S100A8, S100A9, SACK1A, SCIN, SDK2, SERHL2, SERPINF2, SHC4, SHISA2, SLC44A5, SLCO4A1, SLITRK6, SLPI, SOX11, ST6GALNAC5, STAC2, STUM, SYNDIG1, TCN1

Column: 13058_2024_1826_MOESM3_ESM.xlsx-clust3avs4-Supplementary_Table_2F_Differential_expression_analysis_of_Hierarchical_Cluster_3_vs_Cluster_4
Genes (754): AASS, ACAP1, ACER2, ACHE, ACKR1, ADGRL3, ADISSP, ADM, ADRA2C, AFF4, AHR, AKAP11, AKAP5, AKAP9, AKR1C2, ANGPTL4, ANK3, ANKRD12, ANKRD30A, ANKRD36, ANKRD36B, ANKRD36C, ANKS1B, AP1AR, AP2S1, APLP1, APOC1, APOE, APRT, ARFGEF2, ARHGAP29, ARHGAP32, ARHGAP5, ARHGEF12, ARHGEF38, ARL2, ARL9, ARMC3, ASAP2, ASCL2, ASGR1, ASH1L, ASPHD1, ATAD3A, ATG9B, ATOSA, ATP1A3, ATP5F1D, ATP7A, ATRX, AURKAIP1, AURKB, B3GALT5, B3GNT3, BABAM1, BATF2, BATF3, BBLN, BBS10, BCHE, BCL2A1, BDP1, BIRC5, BLOC1S1, BLTP1, BMP7, BMPR1B, C12orf57, C19orf38, C1QA, C1QB, C1orf122, C2, C2CD4B, C5orf46, CACNA1D, CALB2, CALML5, CAP2, CARD16, CARD9, CARMIL2, CASD1, CASP8AP2, CBX2, CCDC124, CCDC167, CCDC170, CCDC186, CCDC39, CCDC85B, CCDC88B, CCL13, CCL19, CCL21, CCNG2, CCP110, CCR7, CD14, CD19, CD2, CD247, CD27, CD302, CD3D, CD3E, CD52, CD6, CD7, CD72, CD79A, CD79B, CD8B, CDC20, CDC42EP1, CDC42EP5, CDCA5, CDKL5, CDKN2A, CDON, CDT1, CEL, CENPM, CETP, CFAP97, CFD, CFP, CHAC1, CHCHD10, CHL1, CIB2, CKMT1A, CKMT1B, CLDN5, CLEC4E, CLIC3, CLUL1, CMYA5, CNIH2, CNTFR, CNTN3, COL4A5, COMTD1, CORO1A, CORO7, COX4I1, COX4I2, COXFA4L2, CPEB2, CPEB4, CPLANE1, CRABP1, CRIM1, CRISP3, CRISPLD1, CRLF1, CRYAB, CRYBG3, CSRNP3, CST7, CSTB, CTSD, CTSW, CTU1, CTXN1, CX3CL1, CXCL17, CXCR3, CYBA, CYP4X1, CYP4Z1, CYP51A1, DDX6, DEFB1, DENND1B, DERL3, DICER1, DIRAS3, DMXL1, DNAH5, DNAH7, DOK2, DPEP1, DRD4, DYNC2H1, DYNC2I2, E2F1, EBP, ECE2, EDEM3, EEA1, EEF1A2, EFHC2, EGFL7, EHF, EIF4EBP1, EIF5AL1, ELOVL2, EMC9, EMP3, EN1, ENHO, ENPP4, ENPP5, ENTPD5, EPB41L4A, EPHA3, EPHB6, ERBB2, ERBB4, ERBIN, ESRRG, ETFB, EXOSC4, F12, FAM167B, FAM171B, FAM174C, FAM178B, FAT4, FBXL15, FBXO30, FCHO2, FCN1, FCRL5, FCRLA, FDCSP, FGF10, FGF2, FGFR4, FKBP2, FMO5, FNDC10, FNDC3A, FOLR1, FOLR2, FOSL1, FTL, FUOM, FUT3, FUT7, FXYD5, FYB1, FYB2, G6PD, GABRD, GADD45GIP1, GALNT14, GALNT5, GALNT7, GCHFR, GLYATL2, GMFG, GNG12, GNG4, GNLY, GOLGA7B, GP2, GPBAR1, GPX2, GRB7, GREB1L, GRIP1, GSDMB, GSDMC, GZMB, GZMH, GZMM, H2AC20, H2AX, HAAO, HAMP, HAPLN3, HCST, HECTD2, HES4, HIPK2, HK3, HLA-A, HLA-DOB, HLA-DRB1, HLA-F, HMCN1, HNRNPA1L3, HRAS, HS3ST2, HSPB1, IER5L, IFI27, IFI27L2, IGFBP6, IGLL5, IL2RG, IL32, IL34, IL4I1, IL6ST, INAFM1, INKA1, INPP4B, IQGAP2, IRAK3, IRX4, ISG15, ISG20, ISOC2, ITGA2, ITGB8, ITPR1, ITPR2, ITPRID2, JAK3, JAML, JMJD1C, JOSD2, JPT1, JSRP1, KCND3, KCNH2, KCNK3, KCNN4, KIAA0825, KIF13B, KIF27, KL, KLHDC1, KLHDC7B, KLHL11, KLHL28, KMT2C, KMT2E, KREMEN2, KRT14, KRT16, KRT5, KRT6B, KRT7, KRT81, KRT86, L1CAM, LAG3, LAGE3, LAMTOR4, LATS1, LCA5, LCK, LCN2, LCOR, LEPR, LGALS2, LGALS9, LIFR, LILRA4, LILRA5, LIMD2, LNPEP, LOC102723407, LONRF2, LPP, LRP2, LRRK2, LRRN1, LST1, LTA, LTB, LTN1, LY6E, LYL1, LYPD1, LYSMD3, LYST, MAB21L4, MACROD2, MAD2L2, MANEA, MAP3K1, MARCO, MATK, MBD3, MCC, MDK, MED13L, MEI1, MESP1, MFSD2A, MIB1, MICU3, MIEN1, MIGA1, MIIP, MMP1, MMP16, MMP25, MMP9, MRPL12, MRPL23, MRPL27, MRPL41, MRTFB, MT1X, MT2A, MTPN, MTX3, MVD, MYBL2, MYBPC1, MYO1G, MYO6, MYSM1, MZB1, MZT2B, N4BP2, NAA10, NAALADL2, NAT1, NAV3, NBEAL1, NBL1, NCCRP1, NCF1, NCF4, NCKAP5, NCOA2, NDNF, NDUFA11, NDUFA13, NDUFB11, NDUFB7, NDUFS6, NEK10, NEK5, NEK7, NELL2, NEU3, NFAT5, NHLRC2, NHSL2, NICOL1, NKG7, NMB, NME1, NOS1AP, NPY1R, NRGN, NRIP1, NRIP3, NT5DC2, NTN4, NUDT1, NUDT8, NXPH4, OSBPL8, OSCAR, OSGIN1, OXER1, P2RX1, P2RX5, P2RY1, P2RY12, P2RY6, PANK3, PARD6B, PAXX, PCBP3, PCMTD1, PCSK1N, PDCD1, PDE11A, PDE5A, PDE6G, PDZD4, PDZK1IP1, PGAP3, PGF, PGR, PHC3, PHGDH, PHIP, PHLDA2, PI15, PIEZO2, PIK3C2A, PIKFYVE, PILRA, PIP, PJA2, PKN2, PLA2G2A, PLA2G2D, PLAC9, PLCL1, PLEKHF1, PLEKHO1, PLSCR4, POLK, POLR2L, POU2AF1, PPAN, PPIP5K2, PPM1N, PPP1R14A, PPP1R14C, PPP1R1B, PPP1R9A, PREX2, PRF1, PRKAA2, PRKACB, PRKAR2B, PRR7, PSAT1, PSCA, PSD3, PSMB9, PSMG3, PSTPIP1, PTGDS, PTGER3, PTGFR, PTHLH, PTMS, PTPN13, PTPRCAP, PTPRH, PTPRT, PTTG1, PXDNL, RAB27B, RAB30, RAB33A, RALGPS2, RANBP3L, RAPGEF4, RAPH1, RARRES2, RASA1, RASAL1, RASAL3, RASEF, RASGRP2, RASL10A, RASSF6, RASSF8, RECQL4, REL, RENBP, REV3L, REX1BD, RFX3, RGS9, RHOV, RICTOR, RNASE1, RNF169, ROMO1, RPL13, RPL18A, RPL19, RPL28, RPL36, RPL8, RPLP2, RPP25, RPS10, RPS19, RPS19BP1, RPS21, RPS6KA5, RPS6KA6, RRP1, S100A2, S100A3, S100A4, S100A6, S100A8, S100A9, S100B, S100P, S1PR4, SAA1, SAA2, SAC3D1, SACK1A, SASH1, SCAND1, SCIN, SCO2, SCUBE2, SDCBP2, SDF2L1, SECISBP2L, SELENOM, SEMA3C, SEMA3D, SEMA3E, SENP7, SERINC5, SERPINE3, SESN3, SETBP1, SFN, SH2B2, SH2D2A, SH3BGRL3, SHPRH, SIGLEC12, SIRPG, SIT1, SLAMF8, SLC12A2, SLC12A6, SLC16A3, SLC1A1, SLC25A1, SLC25A10, SLC25A24, SLC26A2, SLC29A4, SLC2A13, SLC2A5, SLC2A6, SLC33A2, SLC39A4, SLC39A6, SLC44A5, SLC4A11, SLC4A7, SLC52A2, SLITRK6, SLPI, SLX9, SMCR8, SMG1, SNAI3, SNORC, SOCS1, SOD3, SOX11, SOX5, SOX6, SPAG4, SPATC1L, SPC24, SPHK1, SPIB, SPOPL, SRM, SSPN, SSR4, ST8SIA6, STAC2, STAG1, STARD3, STEAP2, SURF2, SUSD2, SYCE1L, SYP, SYT1, SYT8, TAT, TBC1D10C, TBC1D14, TBC1D8B, TBX21, TC2N, TCAP, TCP11L2, TEAD1, TEDC1, TESC, TET2, TFPI2, TIMM13, TIPE2, TK1, TLCD1, TMEM150B, TMEM160, TMEM238, TMEM26, TMEM40, TMEM86B, TMSB10, TMUB1, TNFRSF17, TNFRSF18, TNFRSF4, TNFSF9, TOGARAM1, TP53I13, TPGS1, TPM2, TPSB2, TREM1, TRIQK, TSPO, TSTD2, TTYH1, TWF2, TYMP, TYROBP, UBALD2, UBASH3A, UBE2S, UCHL1, UFL1, UHMK1, ULBP2, UPP1, UQCRHL, USP34, USP37, USP53, UTRN, VAMP5, VAX2, VMO1, VPS13A, VPS13C, VPS50, VSTM2L, VWA2, WAS, WNT5A, WNT5B, XCL1, ZAP70, ZBED6, ZBP1, ZBTB18, ZBTB37, ZBTB38, ZBTB41, ZDBF2, ZDHHC20, ZMAT1, ZNF107, ZNF224, ZNF236, ZNF281, ZNF292, ZNF358, ZNF366, ZNF385B, ZNF460, ZNF518A, ZNF579, ZNF608, ZNF680, ZNF683, ZNF699, ZNF770, ZNF81

Column: 13058_2024_1826_MOESM3_ESM.xlsx-clust1cvs3c-Supplementary_Table_2H_Differential_expression_analysis_of_Hierarchical_Cluster_1_vs_Cluster_3c
Genes (14): AKR1C2, B3GNT7, CP, CPB1, CXCL8, GLYATL2, KCNK3, LCN2, NPY1R, PPP1R14C, S100A8, S100A9, SCGB1D2, SCGB2A2

Column: 13058_2024_1826_MOESM3_ESM.xlsx-clust1cvs4-Supplementary_Table_2J_Differential_expression_analysis_of_Hierarchical_Cluster_1_vs_Cluster_4
Genes (1006): AARD, AASS, ABCA1, ABCA10, ABCA6, ABCA8, ABCA9, ABCB1, ABCC9, ABCD2, ABCG2, ABI3BP, ACER2, ACOT7, ACP5, ACTL10, ACVR1C, ADAM22, ADAP1, ADCK5, ADCYAP1R1, ADD3, ADGRD1, ADGRL2, ADGRL3, ADH1B, ADIPOQ, ADISSP, ADRM1, AFF2, AFF4, AHR, AKAP11, AKAP12, AKAP5, AKAP9, AKR7A3, ALKBH7, ANAPC11, ANGPT1, ANGPTL1, ANK2, ANKRD12, ANKRD30A, ANKRD36, ANKRD36B, ANKRD36C, ANKRD44, ANTKMT, AOX1, AP2S1, AP3B2, APLN, APLP1, APOC1, APOE, APRT, ARAP2, ARHGAP20, ARHGAP29, ARHGAP42, ARHGAP5, ARHGEF38, ARL2, ARPC4, ARTN, ASAP2, ASCL2, ASGR1, ASH1L, ASIC3, ASPHD1, ATAD3A, ATAD3C, ATG9B, ATM, ATOX1, ATP13A4, ATP1A2, ATP1A3, ATP5F1D, ATP5F1E, ATP5MC1, ATP5ME, ATP5MF, ATP6V1B1, ATP8A1, ATRX, AURKAIP1, AURKB, B3GAT3, BABAM1, BACH2, BANK1, BBLN, BCAS4, BCHE, BCL7C, BDP1, BHLHE22, BIRC3, BIRC5, BIRC6, BLOC1S1, BLTP1, BOC, BOD1L1, BRMS1, BST2, BTAF1, BTLA, C12orf57, C19orf33, C19orf73, C1orf122, C2, C20orf204, C5orf46, C6orf52, C7, C8orf82, CA11, CACHD1, CACNA2D1, CACNB4, CALCRL, CALML5, CAMK4, CAPG, CAPN6, CAPS, CASD1, CASP8AP2, CASQ2, CASS4, CAVIN2, CBS, CCDC124, CCDC167, CCDC186, CCDC39, CCDC85B, CCNP, CCR4, CCS, CD1E, CD200R1, CD226, CD302, CD320, CD36, CD69, CDC14A, CDC20, CDC34, CDCA3, CDCA5, CDKL5, CDT1, CEL, CELF2, CENPM, CENPX, CEP85L, CHAC1, CHCHD10, CHCHD5, CHCHD6, CHL1, CHRDL1, CHST8, CITED4, CKB, CKMT1A, CKMT1B, CLCA2, CLDN3, CLIC3, CLIC5, CLMB, CLN3, CLPSL1, CLPSL2, CNFN, CNIH2, CNR1, CNTN3, COL14A1, COL4A3, COL4A4, COL6A6, COMMD4, COMTD1, COPE, COPS9, CORO7, COX4I1, COX5B, COX6A1, COX6B1, COX6C, COX8A, COXFA4L2, CPB1, CPEB4, CPED1, CPNE7, CPNE8, CR1, CREBRF, CRIM1, CRIP2, CRISPLD1, CRYBG3, CSF2RB, CSNK2B, CSRNP3, CST6, CTSD, CTU1, CTXN1, CUTA, CX3CR1, CYBA, CYC1, CYP1B1, CYP4X1, CYP4Z1, CYSLTR2, CYSRT1, DCXR, DDIT3, DDR2, DDX6, DENND4C, DGKH, DHRS4L2, DIRAS1, DIRAS3, DKK2, DLX4, DMD, DMXL1, DNAH5, DNPH1, DOCK10, DOCK4, DOCK8, DOCK9, DOK6, DOK7, DOP1A, DPM2, DPM3, DPYD, DRD4, DSC3, DSG3, DST, DYNC2H1, DYNC2I2, DYNLRB1, E2F1, EBF1, EBF2, EBF3, EBP, ECE2, ECI1, ECM1, ECM2, EDEM3, EDF1, EDNRB, EEA1, EEF1A2, EHF, EIF4EBP1, EIF5AL1, EIF6, ELMO3, ELOB, EMC9, ENHO, ENKD1, ENO2, ENPP3, ENTPD5, ENTPD8, EPB41L4A, EPN3, EPYC, ESRRG, ETFB, ETS1, ETV2, EXOSC4, F12, F2R, F2RL2, FAAP20, FABP3, FAM135A, FAM13C, FAM171B, FAM174C, FAM178B, FAM50A, FAM89B, FAT1, FAT2, FAT4, FBXL15, FBXL6, FBXO2, FCER1A, FCHO2, FCRLB, FDXR, FGD4, FGF2, FHL1, FHL5, FILIP1, FKBP2, FLRT2, FMO2, FNDC10, FNDC3A, FOS, FOSL1, FOXN2, FOXO3B, FOXP2, FREM1, FRRS1, FXYD3, FYB1, GABRD, GADD45GIP1, GALK1, GALNT14, GALNT3, GALNT7, GAMT, GCAT, GCC2, GCHFR, GDF15, GEM, GINS2, GIPC2, GLI4, GNB4, GNG4, GOLGA7B, GPAA1, GPAM, GPD1, GPLD1, GPR146, GPR171, GRB7, GREM2, GRIN2C, GRIP1, GSDMD, GUCY1A1, GUCY1A2, H1-10, H1-2, H2AC20, H2AJ, H2AX, H2BC11, HACE1, HAGHL, HAMP, HCFC1R1, HDAC10, HDAC9, HEG1, HELB, HES4, HES6, HGF, HINT2, HIPK3, HLF, HMCN1, HMCN2, HMGCS2, HNRNPA1L3, HRAS, HSD11B2, HSPB1, HSPBP1, HSPG2, HYCC1, IER5L, IFI27, IFI27L2, IFI6, IGDCC4, IGF1, IGFBP2, IGSF10, IKZF3, IL33, IL33R, IL4I1, IL6ST, IL7R, INAFM1, IPO4, IQGAP2, IRAK3, ISG15, ISOC2, ITGA2, ITGA4, ITGB8, ITK, ITM2A, ITPR2, JAK2, JCHAIN, JMJD1C, JOSD2, JPT1, JSRP1, KBTBD8, KCNA3, KCNH2, KCNK15, KCNK3, KCTD12, KIAA0825, KIT, KL, KLB, KLF12, KLHDC7B, KLHL11, KLHL28, KLHL31, KMT2A, KMT2C, KMT2E, KREMEN2, KRT18, KRT19, KRT8, KRTCAP3, LAGE3, LAMA2, LAMTOR2, LAMTOR4, LATS1, LBHD1, LCA5, LCN12, LCOR, LEPR, LGALS1, LGR4, LIFR, LIN7B, LMTK3, LNPEP, LPL, LPP, LRCH2, LRFN1, LRFN4, LRRC73, LRRK2, LRRN1, LSAMP, LSM4, LSM7, LTN1, LY6E, LYST, LYVE1, MAB21L1, MAB21L4, MACROD1, MALL, MAMDC2, MAML2, MANEA, MAP3K1, MAPK8IP2, MARCO, MBD3, MBLAC1, MBNL3, MCC, MCRIP2, MCTP1, MCTP2, MECOM, MEOX2, MESP1, METRN, METTL26, METTL27, MGMT, MIB1, MICOS13, MICU3, MIEN1, MIGA1, MIIP, MISP, MMP1, MMP11, MMP16, MMP9, MMRN1, MORC3, MPDZ, MROH6, MRPL12, MRPL14, MRPL21, MRPL23, MRPL24, MRPL27, MRPL28, MRPL41, MRPL51, MRPL52, MRPL54, MRPL55, MRPS12, MRPS34, MRTFB, MS4A1, MSI1, MSRB2, MT1F, MT1G, MT2A, MTPN, MTUS1, MTX3, MVD, MXD3, MYBL2, MYBPC1, MYCBP2, MYLK, MYRIP, MYSM1, MZT2A, MZT2B, N4BP2, NAA10, NAA38, NAALAD2, NAP1L2, NAPRT, NAT14, NAV3, NBEAL1, NBL1, NDNF, NDUFA11, NDUFA13, NDUFA3, NDUFAF8, NDUFB10, NDUFB11, NDUFB7, NDUFB8, NDUFB9, NDUFS5, NDUFS6, NDUFS8, NECTIN3, NEK10, NEK5, NEK7, NENF, NEURL1, NFAT5, NHERF1, NHLRC2, NHSL2, NICOL1, NIPAL1, NKAIN1, NLGN4X, NME1, NME3, NOC4L, NPAT, NR2C2, NR2F6, NR3C2, NR5A2, NRIP1, NT5C, NTHL1, NTN4, NUDT1, NUDT14, NUPR1, NXPH4, OCEL1, ODAD3, OGN, OSBPL8, OSCAR, OSGIN1, OXLD1, P2RY1, P2RY10, P2RY12, P2RY14, P3H4, PABPC4L, PAFAH1B3, PAK3, PANX2, PAPPA, PARD6A, PARP15, PAXX, PCDH18, PCDHGA9, PCDHGB2, PCDHGB6, PCDHGB7, PCDHGC3, PCMTD1, PCOLCE2, PCP2, PCSK1N, PCSK5, PDE3B, PDE5A, PDE7B, PDGFD, PDK4, PDZD2, PEAR1, PET100, PGAP1, PGLS, PGP, PHC3, PHLDA2, PHPT1, PIK3C2A, PIK3C2G, PIK3CG, PIKFYVE, PITX1, PJA2, PKIA, PKMYT1, PLAGL1, PLCB1, PLEKHG1, PLEKHH2, PLEKHM3, PLIN1, PLIN4, PLP1, PLPP4, PLPPR3, PLPPR4, PLSCR4, PLXNA4, PM20D2, POC1A, POLD2, POLK, POLR2I, POLR2J, POLR2L, PPDPF, PPFIA3, PPP1R12B, PPP1R14B, PPP1R16A, PPP1R16B, PRDX5, PREX2, PRG4, PROX1, PRR22, PRR7, PRSS12, PSCA, PSD3, PSMG3, PTAR1, PTGES2, PTGFR, PTGS2, PTMS, PTPRB, PTPRC, PTPRJ, PTTG1, PYCARD, PYCR3, RABAC1, RAC3, RAG1, RAMP1, RAPH1, RARRES2, RASA2, RASSF6, RASSF7, RASSF9, RBMS3, RCOR2, RDH16, RECQL4, REEP2, REL, RELN, REV3L, REX1BD, RFNG, RFX3, RGPD8, RGS18, RHOD, RHPN1, RICTOR, RIPOR2, RNASEH2A, RNASEH2C, RNF150, RNF169, RNF180, RNF181, RNF208, RNF223, ROMO1, ROR1, RP2, RPL36, RPL38, RPL39L, RPL8, RPLP2, RPP25, RPS10, RPS19BP1, RPS21, RPS26, RPS6KA3, RPS6KA5, RPS6KA6, RPUSD1, RRP1, RUNDC3B, RYR2, RYR3, S100A1, S100A13, S100A14, S100A4, S100A6, S100P, S1PR1, SAC3D1, SACK1B, SACS, SAMD5, SASH1, SBF2, SCAND1, SCARA5, SCN9A, SCNN1B, SCNN1G, SCO2, SDF2L1, SDHAF1, SDHAF2, SDSL, SEC61G, SECISBP2L, SELE, SELENOM, SELP, SEM1, SEMA3C, SEMA3D, SEMA3E, SENP7, SERINC5, SERPINB5, SERPINE3, SESN3, SETBP1, SFN, SFRP1, SGMS2, SH3D19, SHARPIN, SHPRH, SIX2, SLC11A1, SLC12A6, SLC16A3, SLC16A7, SLC22A3, SLC25A10, SLC28A3, SLC2A12, SLC2A13, SLC33A2, SLC39A4, SLC40A1, SLC44A5, SLC4A7, SLC52A2, SLIRP, SLIT2, SLX9, SMAD9, SMCHD1, SMCR8, SMG1, SMIM1, SMIM22, SNF8, SNRPB, SORBS1, SORL1, SOX5, SOX6, SP4, SPAG4, SPATA2L, SPATC1L, SPC24, SPOCD1, SPRY1, SPTBN4, SRGAP2B, SRGAP2C, SRM, SRRM3, SSPN, SSR4, ST8SIA6, STAG1, STARD10, STARD9, STEAP2, STMN3, STOX2, STX1A, STXBP2, SULT1A2, SULT1C4, SULT2B1, SURF2, SVEP1, SYCE1L, SYNE2, SYNE3, SYNE4, SYNGR3, SYNM, SYNPO2, SYP, SYT13, SYT15, TBC1D14, TBX18, TCAP, TCEA2, TCP11L2, TEAD1, TEDC1, TEDC2, TEK, TENM2, TET2, TFF3, TFPT, TFR2, TGFBR2, TGFBR3, THBS4, THEMIS, THSD7A, THSD7B, TIGD3, TIMM10, TIMM13, TIMM17B, TK1, TLCD1, TLL1, TLR10, TMEM100, TMEM121, TMEM158, TMEM160, TMEM198, TMEM205, TMEM208, TMEM238, TMEM256, TMEM52, TMEM54, TMEM86B, TMEM92, TMPRSS6, TMSB10, TMUB1, TNFRSF18, TNFRSF4, TNFSF11, TNNT1, TNS1, TNXB, TP53I13, TP63, TPGS1, TRAPPC6A, TRAT1, TREM1, TRIM2, TROAP, TSHZ2, TSPO, TSR3, TSTD2, TTN, TWF2, UBALD2, UBE2C, UBE2S, UBE4A, UBL5, UCN, UFL1, UFSP1, UNC13A, UQCC2, UQCC3, UQCR11, USP34, USP37, USP53, UTRN, VAX2, VGLL3, VKORC1, VMO1, VPS13A, VPS13C, VPS28, VSTM2L, VWA2, WASHC1, WDR54, WNT5B, WWC2, YBX2, YDJC, YIF1A, ZBED6, ZBTB16, ZBTB20, ZBTB38, ZBTB41, ZC3H12C, ZDBF2, ZDHHC20, ZEB1, ZEB2, ZFHX4, ZGLP1, ZNF224, ZNF292, ZNF354C, ZNF358, ZNF366, ZNF460, ZNF518A, ZNF579, ZNF608, ZNF688, ZNF699, ZNF711, ZNF737, ZNF770, ZNF81, ZNHIT1, ZNHIT2, ZP3

Column: 13058_2024_1826_MOESM3_ESM.xlsx-clust1vsclust2-Supplementary_Table_2K_Differential_expression_analysis_of_Hierarchical_Cluster_1_vs_Cluster_2
Genes (211): ABCC11, ABCC8, ACOX2, ACSM1, ADAMDEC1, ADAMTS15, ADCY1, ADGRV1, AFF3, AIM2, ALOX15B, ANKRD30A, APOBEC3H, APOC1, APOD, AR, ATP13A4, ATP1A2, ATP7B, ATP8A2, BATF2, BCL2A1, BCL2L14, BMPR1B, BPIFB1, CA12, CACNA1D, CACNA1H, CACNG4, CALHM6, CAMK2B, CAPN13, CAPN8, CCL13, CCL8, CD19, CD2, CD38, CD3D, CD52, CD7, CEACAM5, CHAD, CLEC4E, CLSTN2, COL10A1, COL4A6, CSF2RB, CSTA, CTLA4, CXCL10, CXCL11, CXCL9, CYP2B6, CYP4B1, CYP4F22, CYP4X1, CYP4Z1, DHRS2, DNAI1, EEF1A2, EIF5AL1, ELOVL2, EN1, ENPP3, EPHA3, ERBB4, ESR1, ESRRG, ETV7, F7, FABP5, FAM131B, FASLG, FBXL13, FDCSP, FGF10, FGFR4, FLRT3, FSIP1, FSIP2, GBP1, GBP5, GLYATL2, GNLY, GREB1, GRIK3, GUCY1A2, GZMA, GZMB, GZMH, HCST, HGD, HLA-DOB, HLA-G, HMGCS2, HNRNPA1L3, HPGD, HPX, HTRA4, ICOS, IDO1, IGSF9B, IL12RB2, IL18RAP, IL1R2, IL32, IL4I1, INSYN2A, ITIH6, KLHDC7B, KRT16, LAG3, LAMP3, LGALS2, LMX1B, LRRC26, LTA, LTB, LYZ, MAPT, MARCO, MLPH, MMP16, MMP7, MPV17L, MPZ, MUCL1, MYBPC1, NAT1, NDNF, NEK10, NEK5, NKAIN1, NKG7, NOVA1, NPY1R, NRXN3, OR2I1, PDCD1, PDE11A, PDZK1, PFKFB1, PGR, PIP, PLA2G2D, PLAC8, PLIN4, PRF1, PRSS12, PSMB9, PTPRT, PWWP3B, RAB3B, RANBP3L, RBM20, RBP5, REEP1, REM1, RGS9, RIMS4, RUFY4, SCGB1D2, SCGB2A1, SCGB2A2, SCUBE2, SERHL2, SERPINA5, SH2D2A, SHISA6, SIGLEC15, SIRPG, SLC38A3, SLC9A2, SNPH, SPIB, SPOCK2, SPTSSB, SRARP, ST8SIA6, STEAP4, STK32B, STMND1, SYT1, SYTL5, TAT, TBX21, TCN1, TFF1, TFF3, THRSP, THSD4, TMEM158, TMEM63C, TMPRSS4, TNFRSF17, TNFRSF9, TPPP, TSPAN1, TTC36, TTC6, UCHL1, UTS2, VWA2, VXN, WNK4, XCL1, ZBTB16, ZNF385B, ZNF683, ZNF703
